Gene lists read by software from the paper's tables and supplementary files (Rummagene). Names were converted to human gene symbols, whatever the organism studied; row order is not kept.

Genes (41): B4GALNT4, BEX5, BMX, CA12, CCL13, CHGB, CIDEA, CLC, CRLF1, CTSG, DUSP26, ELP5, ENTREP1, ERICH5, EYA2, FAM107A, GCG, GLDN, HAPLN1, HOXB13, IRX2, ITPKA, LTK, MAOB, MYOC, NLRP2, OGN, PCP4, PDE9A, PI16, PPP1R1A, PPP1R3C, PRAC1, RUNDC3B, SFRP1, SLC4A4, SPRR1A, SRPX, TMEM100, UCHL1, VIP
Column: 1471-2407-12-260-S3.pdf-0-LOC644450
Caption: To classify Eschrich samples into the four novel clusters, a classifier of 10**3**  Additional file 3Figure S1. Hierarchical clustering of the combined set of 159 tumor samples  Click here for file

Genes (40): ABCG2, ACVR1C, ADH1A, ADH1C, AQP8, BEST2, C17orf78, CA1, CA4, CAPN9, CHGA, CLCA4, CTAG1A, DPF3, FAM151A, FFAR4, FGF9, GBA3, GUCA2A, GUCA2B, HSD3B1, HTR4, INSL5, INSM1, MS4A12, NR1H4, PCDH20, PDZK1, PLAAT2, PYY, RMDN2, SCARA5, SCGN, SERPINB3, SLC26A2, SLC26A3, SLC51A, TMEM35A, TMT1A, VSIG2
Column: 1471-2407-12-260-S3.pdf-1-SPINK5
Caption: To classify Eschrich samples into the four novel clusters, a classifier of 10**3**  Additional file 3Figure S1. Hierarchical clustering of the combined set of 159 tumor samples  Click here for file

Genes (38): APP, BEX1, BEX2, BNIP3, CABP7, CCDC66, CEP15, CIBAR1, CREB5, FHOD3, FJX1, FOXJ1, H1-2, H2AC6, HDGFL3, IRX5, KCNS3, LRRC2, MTERF1, PIK3R5, PPP6R1, PROS1, RAP1GAP, RBM22, RPA4, RPL39L, SCRN1, SHC3, SNURF, SOD3, SPAG16, TRAPPC2B, VPS18, VWCE, ZNF256, ZNF350, ZNF773, ZSCAN18
Column: 1471-2407-12-260-S3.pdf-2-SLC45A4
Caption: To classify Eschrich samples into the four novel clusters, a classifier of 10**3**  Additional file 3Figure S1. Hierarchical clustering of the combined set of 159 tumor samples  Click here for file

Genes (44): ALAS2, ANKH, ATF3, CCL20, CSTA, CXCL1, CXCL2, CXCL3, CXCL5, EGR1, ERRFI1, FOS, HBA1, HBA2, HBB, HBD, IER3, IL13RA2, IL6, LAMA3, LAMC2, MAP3K8, MMP1, MMP10, MMP3, MMP7, NAMPT, NFKBIZ, NR4A1, NR4A2, PDPN, PLAU, PTGS2, S100A2, SAA1, SAA2, SAA4, SLC6A6, TCIM, TFPI2, TGFBI, TM4SF1, TNC, WNT5A
Column: 1471-2407-12-260-S3.pdf-3-TMEPAI
Caption: To classify Eschrich samples into the four novel clusters, a classifier of 10**3**  Additional file 3Figure S1. Hierarchical clustering of the combined set of 159 tumor samples  Click here for file

Genes (39): ARHGAP6, ARRDC4, BAG2, CCL15, CCL19, CFD, CLEC3B, CLIC6, CPE, DNALI1, F13A1, GDF10, GRP, GSTT2, GULP1, HSPA1A, HSPA1L, HSPA6, IRF5, ITM2A, KCNJ12, KIAA1549L, MPP1, MPP3, MTCL1, OSR2, PLOD2, RAMP1, RBP4, ROBO1, SELENOP, SLC22A4, SLN, STMN2, TMEM132A, TMEM200A, TXNIP, WASF3, ZNF264
Column: 1471-2407-12-260-S3.pdf-4-IL11
Caption: To classify Eschrich samples into the four novel clusters, a classifier of 10**3**  Additional file 3Figure S1. Hierarchical clustering of the combined set of 159 tumor samples  Click here for file

Genes (44): ABLIM3, ACTG2, ANO1, ANXA1, ATP1A2, BEX3, BEX4, CDKN1C, CDKN2B, CHRDL2, CHRNA3, CLU, CNN1, CXCR4, DCBLD2, DES, EMP1, FKBP10, FOSB, FZD7, FZD8, HOXB2, ID4, KCNMA1, KCNMB1, LEF1, LPL, MS4A6A, MYH11, MYLK, PLK2, PPP1R12B, RBPMS2, REEP2, RGS1, ROBO3, S100A4, SGK1, SRGAP2, SYNM, SYNPO2, THBS4, TMEM25, ZFHX3
Column: 1471-2407-12-260-S3.pdf-5-GAA
Caption: To classify Eschrich samples into the four novel clusters, a classifier of 10**3**  Additional file 3Figure S1. Hierarchical clustering of the combined set of 159 tumor samples  Click here for file

Genes (42): A2M, ADAMTS1, ADARB1, ALDH1A3, AMIGO2, BHLHE41, CCN1, CCN2, CD69, CFL2, CLDN5, CLMP, COL10A1, COMP, DEPP1, DUSP1, EGR2, FBXO32, FILIP1, GEM, GLIPR2, GPR183, GXYLT2, HEYL, ISM1, ITGBL1, JAM2, LZTS1, MAP1B, MMP11, NIBAN1, NPR3, NR4A3, OBSL1, PLXND1, RBMS3, RGS2, RSPO3, SLIT3, SPARCL1, SPON1, TNFSF4
Column: 1471-2407-12-260-S3.pdf-6-THC2516687
Caption: To classify Eschrich samples into the four novel clusters, a classifier of 10**3**  Additional file 3Figure S1. Hierarchical clustering of the combined set of 159 tumor samples  Click here for file

Genes (41): ACTA2, ADAMTS4, AOC3, ATP2B4, C3, CCDC80, CCN5, CFH, CFHR1, CFHR3, CILP, CLIP4, COL12A1, CPXM2, CXCL12, CYP1B1, DACT3, FMOD, FN1, GAS1, GPR68, IGF1, LAMP5, LTBP1, MAP9, MDFIC, MFAP5, MGP, MYL9, PDGFRL, PLN, PTGIS, SFRP2, SLC9A9, SLIT2, SPEG, TAGLN, TGFB3, TPM2, UNC5B, VASN
Column: 1471-2407-12-260-S3.pdf-7-CXCL12
Caption: To classify Eschrich samples into the four novel clusters, a classifier of 10**3**  Additional file 3Figure S1. Hierarchical clustering of the combined set of 159 tumor samples  Click here for file

Genes (44): C1QTNF3, C1S, CALD1, CAVIN1, CMTM3, COL16A1, COL1A1, COL1A2, COL4A2, COL5A2, COL6A1, COL6A2, COLEC12, DACT1, EFEMP1, FBLN1, FBLN2, FBN1, FSTL1, GLI1, GPC6, GREM1, HTRA3, INHBA, JCAD, LOXL1, MFAP4, NID2, PDGFRB, PDLIM3, PLXDC2, PRICKLE1, RARRES2, RUNX1T1, SERPINF1, SPOCK1, SSPN, STON1, SYNDIG1, TIMP3, TRPS1, TSHZ3, VIM, ZNF469
Column: 1471-2407-12-260-S3.pdf-8-SPON2
Caption: To classify Eschrich samples into the four novel clusters, a classifier of 10**3**  Additional file 3Figure S1. Hierarchical clustering of the combined set of 159 tumor samples  Click here for file

Genes (45): AEBP1, ANTXR1, ASPN, BCAT1, CDH11, COL8A1, COL8A2, CTHRC1, CTSK, DCN, FAP, FERMT2, FGFR1, FNDC1, FRMD6, GFPT2, GJA1, GLI3, GSDME, HTRA1, LARP6, LMCD1, LUM, MEDAG, MMP14, MMP2, NNMT, PDGFC, PLPP4, POSTN, PRRX2, PXDN, RAB31, SDC2, SFRP4, SPARC, SULF1, SYNC, THBS2, TIMP1, TMEM45A, TMEM47, TPST1, TUSC3, VGLL3
Column: 1471-2407-12-260-S3.pdf-9-COL3A1
Caption: To classify Eschrich samples into the four novel clusters, a classifier of 10**3**  Additional file 3Figure S1. Hierarchical clustering of the combined set of 159 tumor samples  Click here for file

Genes (45): ADAM8, ADM, ANGPTL4, APOBEC3A, BCL6, CCL3, CCL4, CHST6, CPM, CSGALNACT1, CXCL8, EDIL3, FST, G0S2, GASK1B, GPR4, HCAR3, HMOX1, ICAM1, IL1B, IL1RN, IL6R, KCNJ15, MCTP1, MT1B, MT1E, MT1F, MT1G, MT1H, MT1M, MT1X, MT2A, OSM, PLCL2, PROK2, RIPOR2, RUNX2, SELE, SLC2A14, SOCS3, SOD2, TNFAIP2, TNFAIP6, TREM1, VWF
Column: 1471-2407-12-260-S3.pdf-10-TSPAN2
Caption: To classify Eschrich samples into the four novel clusters, a classifier of 10**3**  Additional file 3Figure S1. Hierarchical clustering of the combined set of 159 tumor samples  Click here for file

Genes (49): APOL4, AQP9, BATF, BCL2A1, BIRC3, CALHM6, CCL2, CCL5, CCL8, CD36, CD8A, CLEC4A, CLEC4E, CX3CL1, CXCL10, CXCL11, CXCL9, ETV7, FPR1, GBP1, GBP4, GNLY, GZMA, GZMH, HLA-DQA1, HLA-DQA2, HSD11B1, IDO1, LAG3, LCP2, LILRB3, MARCO, MMP9, MNDA, NCF2, PLEK, PTPRC, PTX3, RBP7, S100A8, SECTM1, SPP1, SRGN, STAT1, UBD, VMO1, XCL1, ZBED2, ZNF683
Column: 1471-2407-12-260-S3.pdf-11-S100A9
Caption: To classify Eschrich samples into the four novel clusters, a classifier of 10**3**  Additional file 3Figure S1. Hierarchical clustering of the combined set of 159 tumor samples  Click here for file

Genes (42): APOC1, APOE, BST2, CCL18, CD163, CD3D, CD52, CD74, CD84, CD96, CXCR6, FCGR3A, GBP5, GPNMB, HLA-DMB, HLA-DPB1, HLA-DQA1, HLA-DQB1, HLA-DRB3, HLA-DRB4, HLA-DRB5, IFI27, IFI44, IFI44L, IFIT1, IFIT2, IL2RA, ITGB2, KLRB1, LILRB5, MS4A4A, MSR1, MX1, PTAFR, RASGEF1A, RNASE1, RSAD2, SLC1A3, SUCNR1, TBC1D10C, THEMIS2, VSIG4
Column: 1471-2407-12-260-S3.pdf-12-CD48
Caption: To classify Eschrich samples into the four novel clusters, a classifier of 10**3**  Additional file 3Figure S1. Hierarchical clustering of the combined set of 159 tumor samples  Click here for file

Genes (28): APOLD1, CAPN6, CAPS, CEACAM19, CELA1, CGNL1, COL9A3, F7, GPR155, HMGA2, IGF2, INHBB, KLHL3, MEX3A, MYOM2, NR2F1, NRXN3, ODAM, SESN1, SLC2A1, SORBS2, TF, TIPE3, TMPRSS5, TSPAN5, TTR, ZFHX2, ZNF577
Column: 1471-2407-12-260-S3.pdf-13-ISG15
Caption: To classify Eschrich samples into the four novel clusters, a classifier of 10**3**  Additional file 3Figure S1. Hierarchical clustering of the combined set of 159 tumor samples  Click here for file

Genes (39): ABCA3, AKR1B1, ANPEP, ANXA13, C1orf21, C2CD4B, CDH16, CGREF1, DPP4, DQX1, FBXL16, GALC, GDA, GRAMD1C, GRB14, GSTM3, HILPDA, HOXA7, HOXA9, KCNMB4, KLRC1, KLRC2, LMTK1, ME1, METTL27, MRPL43, MUC17, NKX2-1, NMU, ONECUT2, OTC, PLA2G4A, PTPRN2, RUNX3, SLC1A1, SLCO4A1, SYT13, TM4SF4, ZDHHC11
Column: 1471-2407-12-260-S3.pdf-15-HRASLS3
Caption: To classify Eschrich samples into the four novel clusters, a classifier of 10**3**  Additional file 3Figure S1. Hierarchical clustering of the combined set of 159 tumor samples  Click here for file

Genes (40): AJUBA, ANXA3, ARHGAP4, BAMBI, BIK, DDX3Y, DEFA3, FLRT3, FRMD5, GYG2, HSD17B1, IGF2BP3, IL23A, KLK10, KLK11, KLK8, KRT6A, KRT6B, NFE2, NT5DC2, RGL3, RPL22L1, RPS4Y1, RPS4Y2, RTKN2, S100P, SERPINB5, SKAP1, SLC4A11, SLC6A14, SLPI, SNTB1, SP5, TESC, TMPRSS3, TNFRSF11B, TNS4, TRIM29, TRIP6, ZNF185
Column: 1471-2407-12-260-S3.pdf-16-HOXA13
Caption: To classify Eschrich samples into the four novel clusters, a classifier of 10**3**  Additional file 3Figure S1. Hierarchical clustering of the combined set of 159 tumor samples  Click here for file

Genes (38): ADORA2B, ASB9, ATP1B1, ATP2C2, BLNK, CAPN12, ELAPOR1, EPHB3, FOXA1, FUT1, FZD3, GDF15, HOXB3, HOXB6, HOXB8, HOXB9, IGFBP2, KCNE3, KCNN4, LCN15, MANEAL, NOXO1, PCCA, PGAP4, PITX2, PLEKHS1, PPP1R9A, RASEF, RGMB, RHOBTB3, SDR42E1, SMOC2, SMPD3, SPNS2, SSTR1, TBX3, TRPM2, WNK4
Column: 1471-2407-12-260-S3.pdf-17-SAMD5
Caption: To classify Eschrich samples into the four novel clusters, a classifier of 10**3**  Additional file 3Figure S1. Hierarchical clustering of the combined set of 159 tumor samples  Click here for file

Genes (33): ALDH1A1, APOBR, ARFGEF3, ASRGL1, CACNA2D3, COXFA4L3, ECI2, FAM3D, HSD3B7, ITM2C, MAOA, MRAP2, MUC1, MUC4, NR3C2, NXPE1, NXPE2, NXPE4, P2RY1, PARM1, PLA2G10, PLA2G2A, PPARGC1A, PPIL2, RHBDL2, SCG5, SLC27A2, SQOR, STYK1, SYTL2, TNNT1, TRIM36, TRPM4
Column: 1471-2407-12-260-S3.pdf-18-FOXA2
Caption: To classify Eschrich samples into the four novel clusters, a classifier of 10**3**  Additional file 3Figure S1. Hierarchical clustering of the combined set of 159 tumor samples  Click here for file

Genes (43): ADGRF1, ANKRD37, ARL14, ARSJ, B3GNT7, BMP2, C4BPB, CA12, CCDC68, CD55, CHST5, CLCA1, CRYBA2, DMBT1, DNAJC12, EGLN3, F3, GCNT3, GPAT3, HES5, IL1R2, IQGAP2, ITLN1, KCNK1, LAMA1, LIMA1, LIPH, PAPSS2, PCSK1, PLAC8, REG1A, REG1B, REG3A, REG3G, S100A14, SCGB2A1, SERPINA1, SERPINA3, SLC60A1, TMEM92, TOR4A, VILL, ZG16
Column: 1471-2407-12-260-S3.pdf-19-TCEA3
Caption: To classify Eschrich samples into the four novel clusters, a classifier of 10**3**  Additional file 3Figure S1. Hierarchical clustering of the combined set of 159 tumor samples  Click here for file

Genes (40): ABHD3, AGR2, AGR3, ATP2A3, BCAS1, CA8, CBFA2T3, CCNJL, DMKN, FCGBP, GALNT8, GNE, HIGD1A, HYAL1, IGFALS, KLF4, KLK1, L1TD1, LYZ, MIA, MLPH, MTFMT, OXCT1, PGAP1, REG4, RETNLB, SBSPON, SDR16C5, SLC22A23, SLITRK6, SMIM14, SPINK4, ST3GAL4, ST6GALNAC1, TFF1, TFF2, TLL2, TMEM61, TRIM7, WFDC2
Column: 1471-2407-12-260-S3.pdf-20-GPR126
Caption: To classify Eschrich samples into the four novel clusters, a classifier of 10**3**  Additional file 3Figure S1. Hierarchical clustering of the combined set of 159 tumor samples  Click here for file

Genes (40): ADRA2C, CCL26, CHI3L1, CHST4, COCH, CRIP1, CSAG1, DOK7, FGFBP1, GAL, GHR, GJB2, GPER1, GSTT1, GZMB, HLTF, IGF2BP1, KAZALD1, KIT, LXN, LY6D, MAGEA12, MAGEA2B, MATN2, MTSS1, NTRK2, NUPR1, P3H2, PF4, PPBP, PTPN13, PYGL, RARRES1, RIMS3, RNF182, SALL4, SOBP, TACSTD2, TMED6, TNNI3
Column: 1471-2407-12-260-S3.pdf-21-MBOAT2
Caption: To classify Eschrich samples into the four novel clusters, a classifier of 10**3**  Additional file 3Figure S1. Hierarchical clustering of the combined set of 159 tumor samples  Click here for file

Genes (41): ANGPT2, ANLN, BIRC5, CA9, CBR3, CCNB1, CDC6, CDCA2, CDCA5, CHEK1, CLDN14, DEPDC7, DSCC1, ECHDC3, EPHX4, ERAP2, ESCO2, EVA1A, FAM81A, HAS3, HOMER1, HS6ST2, LDHB, LRP8, MRPS21, NAT1, NCAPG, NETO2, PBK, PCSK9, PHGDH, PLA2G3, PROCR, PSAT1, RNF183, SKA1, SLC27A5, TGM2, TRIB3, TTK, ZNF367
Column: 1471-2407-12-260-S3.pdf-22-FBXO2
Caption: To classify Eschrich samples into the four novel clusters, a classifier of 10**3**  Additional file 3Figure S1. Hierarchical clustering of the combined set of 159 tumor samples  Click here for file

Genes (31): AKR1C1, AKR1C3, CASP1, CCL28, CCNO, CCR6, CFB, CMBL, DNASE1L3, DUOX2, EPSTI1, GBP3, JCHAIN, LAIR2, LCN2, LGALS2, MCOLN2, MESP1, MMP12, MTTP, NEURL3, NOS2, PIGR, RSPH1, RTEL1, SLC6A20, TMC5, TNFRSF6B, TRPM6, TTC39A, UNC93A
Column: 1471-2407-12-260-S3.pdf-26-ENST00000360329
Caption: To classify Eschrich samples into the four novel clusters, a classifier of 10**3**  Additional file 3Figure S1. Hierarchical clustering of the combined set of 159 tumor samples  Click here for file

Genes (38): ADIRF, ADRA2A, ADTRP, APIP, AXDND1, BMP7, C4BPA, CADPS, CDHR5, CKB, COL17A1, GATM, GDPD3, GSTA5, ID1, LDHD, LEFTY1, OXGR1, PIGZ, PLCE1, PRKACB, PTPRH, RAB32, RETREG1, SAMD13, SDCBP2, SIAE, SLC16A9, SLC28A2, SLC39A8, SLC6A8, TPD52L1, UGT2B10, UGT2B11, UGT2B15, UGT2B17, UGT2B28, UGT2B7
Column: 1471-2407-12-260-S3.pdf-27-PDZK1IP1
Caption: To classify Eschrich samples into the four novel clusters, a classifier of 10**3**  Additional file 3Figure S1. Hierarchical clustering of the combined set of 159 tumor samples  Click here for file

Genes (41): ACADS, AKR1B10, ALDOB, APOBEC1, AQP12A, ATP10B, BTNL3, BTNL8, CDH17, CEACAM3, CES2, DHRS9, FXYD3, GPA33, GUCY2C, HHLA2, HPGD, HRCT1, HSD17B2, KRT20, LGALS4, LRRC19, MEP1A, MYO1A, NECTIN3, NHERF4, PCK1, PKIB, PRAP1, PXMP2, RNF186, SCIN, SELENBP1, SI, SLC3A1, SOWAHA, TDP2, TFF3, TSPAN12, TSPAN8, TUBAL3
Column: 1471-2407-12-260-S3.pdf-28-MOGAT2
Caption: To classify Eschrich samples into the four novel clusters, a classifier of 10**3**  Additional file 3Figure S1. Hierarchical clustering of the combined set of 159 tumor samples  Click here for file

Genes (39): ABI3BP, ACOX2, ADAMDEC1, AGT, CAVIN2, CCL11, CEACAM1, CEACAM6, CEACAM7, CLDN23, COL4A5, CORO2A, CXCL14, CYP3A4, CYP3A5, CYP3A7, DEFB1, DMD, EFCC1, EPHX2, F2RL2, FAM110C, FAM3B, FRZB, FZD10, GAL3ST1, GREM2, HSD11B2, INPP5D, ITIH5, NPTX2, NQO1, NTN4, P2RY14, PRKAR2B, PTN, RCAN2, RGN, SLC40A1
Column: 1471-2407-12-260-S3.pdf-29-CEACAM5
Caption: To classify Eschrich samples into the four novel clusters, a classifier of 10**3**  Additional file 3Figure S1. Hierarchical clustering of the combined set of 159 tumor samples  Click here for file

Genes (33): ACSS1, APCDD1, ATP11A, AXIN2, AZGP1, BCAN, CCDC183, CEMIP, CHRM3, CLDN1, DEFA5, DEFA6, DPEP1, FOXQ1, GALNT6, GPX2, IL22RA1, KCNH2, KCNQ1, LRP4, MICAL2, MIX23, MUC20, NEBL, NKD1, NOTUM, NSUN7, OLFM4, PPP2R2C, PROM1, PROX1, SLC1A7, SULT1B1
Column: 1471-2407-12-260-S3.pdf-30-ABLIM2
Caption: To classify Eschrich samples into the four novel clusters, a classifier of 10**3**  Additional file 3Figure S1. Hierarchical clustering of the combined set of 159 tumor samples  Click here for file

Genes (34): CCDC88B, CTSV, CYP2W1, DACH1, EDA, EDN1, EPDR1, HSPB3, HSPH1, IL7, IZUMO2, KCNAB2, KIF25, KLHL34, KRT23, MET, MLXIPL, MUC12, NANOS3, NUBPL, OTULINL, PHACTR3, PLAG1, PNLIPRP2, POFUT1, PRSS33, RBP2, SLC19A3, SLC22A3, SLC6A4, SRPX2, STOX1, TESMIN, TNMD
Column: 1471-2407-12-260-S3.pdf-31-AW979273
Caption: To classify Eschrich samples into the four novel clusters, a classifier of 10**3**  Additional file 3Figure S1. Hierarchical clustering of the combined set of 159 tumor samples  Click here for file

Genes (42): ABAT, ACE2, AIFM3, AMACR, ARSL, ASCL2, ATP6V1C2, CFTR, CRIPTO, CTTNBP2, DDC, ENPP3, ERP27, FABP6, FGFR3, GNG4, GRM8, ISX, LRRC36, MAP3K20, MYC, NFE2L3, NOX1, NR1I2, PFDN4, PIWIL2, PLAGL2, PLCB4, PPP1R14C, PTPRO, QPRT, RNF43, RUBCNL, SATB2, SGK2, SPAG1, SPINK1, ST6GAL1, TFCP2L1, TLE2, TSPAN6, VAV3
Column: 1471-2407-12-260-S3.pdf-32-TNNC2
Caption: To classify Eschrich samples into the four novel clusters, a classifier of 10**3**  Additional file 3Figure S1. Hierarchical clustering of the combined set of 159 tumor samples  Click here for file

Genes (6): AREG, CXADR, EREG, GGH, GPSM2, LAPTM4B
Column: 1471-2407-12-260-S3.pdf-33-CD24
Caption: To classify Eschrich samples into the four novel clusters, a classifier of 10**3**  Additional file 3Figure S1. Hierarchical clustering of the combined set of 159 tumor samples  Click here for file

Paper: PMC3571914
